Paper: PMC8926147
Gene lists read by software from the paper's tables and supplementary files (Rummagene). Names were converted to human gene symbols, whatever the organism studied; row order is not kept.

Column: Table4.XLSX-Sheet1-sample; Table3.xlsx-common_target-sample
Caption: Click here for additional data file
Genes (24): EGF PRKCA CHEK1 CAV1 CAT FOS AHR HIF1A CASP9 EDN1 SREBF1 RB1 SERPINE1 CCND1 MAPK1 CCNA2 ERBB3 STAT1 MCL1 TOP2A MET VEGFA FASN CASP8

Column: Table4.XLSX-Sheet2-sample; Table3.xlsx-system_pharmacology-sample
Caption: Click here for additional data file
Genes (10): CASP3 TP53 MAPK3 TNF MYC MAPK8 EGFR IL6 JUN AKT1

Column: Table4.XLSX-Sheet3-sample; Table3.xlsx-gene_chip-sample
Caption: Click here for additional data file
Genes (10): APP IGF1R EZH2 RPS6KB1 CYCS ANXA5 HSPA5 NRAS FGF2 CD44

Column: fphar-13-768862.nxml--Target_gene
Caption: final total of common targets was 24, corresponding to the PDB numbers shown in **Table 4**  Common target gene and PDB numbersEGFSTAT1MCL1FOSCHEK1SERPINE1ERBB3HIF1A
Genes (8): CCND1 PRKCA CASP9 MET SREBF1 RB1 EDN1 MAPK1

Column: fphar-13-768862.nxml--Target_gene_1
Caption: final total of common targets was 24, corresponding to the PDB numbers shown in **Table 4**  Common target gene and PDB numbersEGFSTAT1MCL1FOSCHEK1SERPINE1ERBB3HIF1A
Genes (8): TOP2A CAT AHR VEGFA CASP8 CAV1 FASN CCNA2

Column: fphar-13-768862.nxml--Target_gene_2
Caption: final total of common targets was 24, corresponding to the PDB numbers shown in **Table 4**  Common target gene and PDB numbersEGFSTAT1MCL1FOSCHEK1SERPINE1ERBB3HIF1A
Genes (8): SERPINE1 CHEK1 HIF1A STAT1 EGF ERBB3 MCL1 FOS
